Gene lists read by software from the paper's tables and supplementary files (Rummagene). Names were converted to human gene symbols, whatever the organism studied; row order is not kept.

Genes (11): CKS1B DHX15 EPC1 FANCD2 FLT3 HELLS JMJD1C LARP4B PDCD4 RLIM SYNCRIP
Column: or-43-04-1278.nxml--Gene_symbol
Caption: Numerous genes among the 31 DEGs were associated with hematological malignancies (**Table II**)  A total of 13 differentially expressed genes were associated with the progression of leukemiaHELLSEPC1RLIMPDCD4MLL (KMT2A)LARP4BJMJD1CSYNCRIPFLT3DHX15FANCD2ARID2 (BAF200)CKS1B

Paper: PMC7057921
